Source: Rummagene, which extracts columns of genes from supplementary tables. Genes are given as human symbols even where the study used another organism, and not in the table's order.

Genes (1946): TRIM25, WDR26, CTNNBL1, EML6, CD1C, LRP3, SLC4A8, RSU1, EDEM3, MRPS22, FBXL17, ZSWIM4, TIMP3, RHBG, DTNBP1, PACRG, TM4SF20, PPP1R12A, RUNX3, FAM161A, SOX3, MCC, SNAPC4, IL31RA, CELSR1, TMEM259, VCL, THSD7A, CFP, LPL, SGIP1, TMEM65, SLC2A8, MISO1, ZFYVE9, OR2S2, CYRIA, RPS28, FAR1, GPAM, CD22, NRROS, RAB7A, ZNF365, RIMS1, ALDH3B1, BMP2K, EXO1, REEP3, PHOX2A, RAC1, SPSB1, MTMR1, BEND5, EPHA2, PDZK1, NDUFAB1, ZNF32, ALDH9A1, KCNMA1, IL3, ZNF169, ACSS1, KLF2, UGT1A1, SKI, CCL2, SLC35G5, KRABD4, ISYNA1, CRYGA, SELENOS, DNAJC11, STARD13, SIAH3, FAM219A, SPATA2, HNRNPLL, SNAI2, CIBAR2, RABGGTB, FCAMR, SLC49A4, TSPAN7, ACP5, ZNF621, HAS2, SERF2, TMEM37, MKI67, AIG1, MSRB2, DDC, PGCKA1, GMEB2, HSFY2, NBPF10, GTPBP8, NCLN, ADGRV1, S100A12, EHF, KCNH7, CDK17, CHCHD3, GINS3, TRIL, DUSP22, ADAM17, ING4, HTR7, UBE2N, CDH10, GCLC, SLC25A51, DMXL2, ZFAND1, COPS4, FGF12, MYBPC3, DHRS11, ATG16L2, MYO7A, TP53BP2, SLC37A1, CDK18, SQOR, NME7, MLIP, SERPINE1, XRCC1, HNRNPD, AGXT2, ANOS1, IRAG1, ZNF683, CREB5, TM9SF3, LRRFIP2, TMEM178A, C20orf144, PALM2AKAP2, HBEGF, NBPF8, ZFTRAF1, LMNB1, SP110, AGAP6, TEX10, MYBPC2, PPIA, ITIH3, ZNF175, ERGIC1, MYB, STMND1, ME3, CPT1A, CYLC2, IRX6, TMEM120A, VRK2, LINGO1, KCTD12, SGO2, RAP2B, PXYLP1, TTLL13, PTPRD, PEX13, MAP2, KLF5, PGBD5, SNX30, ARAP1, GYG1, RAB27A, GSDMC, NLGN4X, SRSF1, TSPAN9, KIF13A, REC114, ALDH2, CXCR5, SEC61A1, CELA1, VCAN, PPP1R15A, PLAAT3, DNAJC10, TEX26, IKBKE, LAP3, ANGPT2, SNX9, SGSM2, GP1BB, SOWAHA, TRA2B, MANBA, ABCA1, ELP3, ZNF219, NAT10, IRS1, NT5C2, ACTN2, SEMA3A, SIRT7, C18orf32, SMCO4, SUPT3H, MANBAL, MIA2, DENND5B, NALF2, CHST7, DYNC2I2, TBX6, NT5C3B, CAPNS1, NEUROG1, MCEMP1, SARAF, OTOL1, FOXQ1, MINAR1, GOLPH3, MED21, ENSA, ZNF696, TTLL4, SPRED2, ABHD17C, CIZ1, CEACAM4, RCC2, ARHGAP1, HERC5, CETN3, NFATC1, PLA2G5, ZCCHC3, UACA, GABRB3, TFEC, ITSN1, KCNE2, AVIL, PDE4DIP, COL14A1, SEC22B, H4C12, PIKFYVE, SPART, NUTF2, SERGEF, FEZ1, RORB, MRPS10, MPRIP, RPLP1, IL2RA, SPRY1, PRMT7, NAGK, ANKFN1, CCNA1, USP10, PTPRJ, USP13, LPCAT1, C9orf72, RNF4, AMHR2, DIPK1A, PSMA4, PKD1L1, APOL3, PELI3, SPI1, AP1S3, FNDC3A, UPF3A, LST1, NHEJ1, PTEN, DMC1, STK17A, RASGRP4, ITGB7, CMKLR1, H4C14, RARS2, KCNK9, SOST, OPRM1, TTLL9, ZSCAN2, ATXN7L3B, ST14, VDAC2, ZNF333, SERPINI2, MTREX, RUSF1, POLR2C, FGGY, NFASC, LRTM2, SNX22, RBMS3, PRDM11, BTBD3, NRIP1, SLC47A1, LMO2, TRIM44, BACH1, TMEM258, SLIT1, TOMM20, SCNN1A, OLIG1, CCDC97, PRR18, ACADS, LMNA, MAP2K2, PLD4, F2RL3, ABRAXAS1, SF3B6, PITPNM3, NSUN6, KMT5A, DUSP1, C1QTNF1, TRAPPC2L, SNRNP48, CSMD3, TLE6, SORCS1, DEPTOR, CEP63, ZNF648, MRPS23, NUCKS1, LRRC66, FGF6, DAZAP2, GRAMD1B, APBB1IP, TCERG1, SIX2, PCCA, SPTBN1, CCR5, RGS12, DKK2, SLC4A7, NDP, SMARCA2, DDHD1, IL7, ZBTB24, RNF144A, MTUS2, DDX25, ASIC3, BTN3A2, KPNB1, CYP1B1, RRN3, SLC6A5, PHF21A, STK32A, TSPYL4, CEBPG, JAK1, LILRB2, WNT10A, ISCA1, RFLNB, POU6F2, TCFL5, TNFRSF13C, STK24, ITGB1, SLC38A7, TAF2, ERCC6L2, MFN2, EHD3, SDCCAG8, CABYR, RNF14, CDK5RAP2, ATP8B1, DDX53, GPR146, SH3KBP1, RFLNA, HELZ2, NADK, SURF4, TPBGL, LNX1, IFFO2, UFL1, GGACT, RNF7, NMT2, LIPC, FUNDC1, PIP4P2, CDC123, TCIRG1, MYL2, ARL17B, MAEL, CD300A, PHPT1, RBPJ, MGST1, THEM6, DZIP1L, HUNK, KIF18A, SLC12A8, HCCS, ACTG1, ABCE1, PPIL4, GOLGA8H, LRRC3B, TCF21, FOXN2, UBTD1, TMEM268, ZNF664, FNDC3B, TRPV4, POLL, TNRC6A, LILRA6, ETV7, ADCYAP1R1, VGLL2, HNRNPU, RIN2, JPH1, PPM1L, SLC25A15, SLC34A1, FOXF2, CENPF, ZC3H12D, SNRPE, TLR7, TBC1D4, ID1, LIPJ, TENM2, NOP53, SBF2, TGFBI, CNDP1, TP53BP1, ETV3L, NBPF14, SNX7, SUMO3, TARP, MYO1A, GABRR1, DUSP16, GLB1, SURF6, COX7B2, VPS37A, EPS8, GP6, ADAMTS10, TMEM256, LRRC47, IFNAR2, USP3, MAP1LC3B2, TIAL1, SMG6, MARK3, TBCK, SCIMP, FUS, RAB37, PFDN4, ABCC4, RTP4, ANKH, SEPTIN9, PRDM7, N4BP1, KRT8, TNRC18, S100A1, SLC2A5, CCL5, ADRA1D, SLC52A3, EPB41L4B, THOC1, TBC1D16, PJA2, FGD2, EFHC2, IER5, LCP2, CALM3, TCN1, SIGLEC9, LSM6, PAPPA2, CLMB, NUFIP1, CA13, MRPL53, IL17RA, YOD1, ALG1L2, UST, TMEM63A, CCL4L1, ACO1, TXNL4B, EXT1, FCER2, FAM170A, PHYKPL, TNS3, SERP2, NDUFS3, TMEM167B, SOD3, CAPN3, NCOA3, ARHGAP18, CPNE3, ARL5A, MYOM3, CYP21A2, UNG, TM4SF19, RBM45, HSP90AA1, RASA3, MTMR7, MED9, MTMR2, ZNF608, LAIR1, INSYN2A, XRCC5, FST, ATG16L1, POLE3, OXR1, YWHAQ, SLC25A4, NT5C3A, CEP250, COL19A1, PSD4, TEX44, NIPAL2, SPAG8, ARSG, NDUFS1, SOX5, SLC35F3, GOT2, TSPAN18, EMID1, IGFBP7, CAVIN2, GABRB2, ZNF503, GCNT7, PPARG, FAM177B, DCLK1, CDC50A, GPRIN3, SULF2, GTF2I, DNAI1, GNG7, PYDC2, ST6GALNAC4, CTXN3, RBM20, UBE2G2, ZBTB1, PCOLCE2, CAB39, CA8, SDHB, GPR68, TBX3, PEX11G, LYZ, TRMT6, TIAM2, ZNF362, SHB, NRSN1, SRGN, AMD1, DROSHA, SNX33, UTP20, SAMD5, TTC28, UNC45B, CARF, CRTC3, PLOD1, EMC8, KCNK10, SHD, IGHMBP2, DCSTAMP, CASP7, CYTH4, MAP10, GFOD2, SULT4A1, HDHD2, RNF152, LEPROTL1, SPP1, RASA4B, SEL1L3, RIN3, HMGB1, TOP1MT, RGS4, TLR10, ST8SIA1, RNASEH2B, MICAL2, WWP1, MMP7, UMAD1, PITPNA, KCTD3, CCDC171, IRAK1BP1, PPP1R21, EMC3, GALNS, ZNF598, PPP1CB, ALOX15, TNFSF14, MTF2, HOMER1, CD5L, NCF1, FBXO33, ZDHHC11, IKZF1, RRAS2, DHX15, CXCR4, SPMIP3, TMEM181, ADGRF1, UCK2, NEUROG2, CRB2, DOCK10, KRI1, COX8C, ADTRP, SLITRK6, PROK2, AIFM1, TMEM254, SMARCE1, WASF3, EDEM1, MEF2D, PABPC1, KCTD1, MGAT5B, CD48, PAX8, EEIG2, IFNGR1, MIER2, RASSF5, SPRYD7, DUSP6, SSR3, HTATSF1, SOX17, UBE2E2, SOCS5, ARHGAP10, RPL37A, SH3RF3, TRIM42, CSNK2A3, RPS8, FNTA, COL6A5, CD83, LRRC73, MAP4K1, SMYD2, UBR5, UTF1, LOXL2, ARRDC5, UBR2, ITPR2, ZNF311, ASB1, SNAI1, PLPPR4, MECOM, OR4E2, TRIM26, TBXAS1, STEAP4, CD36, ACSL5, RNF24, ZYX, TDRD9, MC3R, NCALD, SLC6A6, PRPS1L1, SLC9B1, TSPYL6, PEMT, ETV1, PSMD14, DCAF12, C12orf75, CAPN8, ALK, OSBPL11, RAP1GAP2, BCL11B, PDE3B, NACC2, SAC3D1, FAP, OAF, CFAP44, SYNDIG1, PIK3R1, TGFA, FRMPD4, ARHGAP26, ABTB2, RCVRN, VAMP1, CTAG2, PDXK, NKAIN3, CLEC11A, FABP7, PEX7, RGS7, PTPRC, CHST15, SCHIP1, ZNF496, LUC7L2, PXK, SETD3, SEMA5A, TFF3, TRIB1, CXXC5, SETD6, TEX2, FGF5, EMILIN3, TMEM220, EGLN1, ZNF202, CDKN2AIP, ZNF326, KCMF1, PAG1, NDUFB1, RORA, SMAD7, PHF2, STIM1, TANGO6, PAQR5, NCOR2, LPAR1, SMIM23, FOXS1, TLR5, MAPKAP1, BLTP3A, ZNF782, NPLOC4, ING5, OLIG2, ADCY3, SLCO4A1, TARBP1, CRLF2, AARSD1, MTDH, ATG10, SLC45A3, ASPRV1, VPS54, MBP, RBM8A, INTS4, CREB3L2, PDP2, QNG1, SRPRA, GPR31, FMO2, UAP1L1, SERPINE2, SDC3, VSIG8, SUSD1, CTR9, RFX1, P2RY14, GDNF, CPQ, DEPDC5, ADORA2B, CAPZA2, UBXN7, ELOVL7, ZDHHC14, AUTS2, ATF7IP, SPRY2, HCRTR1, SNX20, GRIA4, ZNF774, RNF217, PNO1, TMTC2, BPI, RNF130, PRPS2, OSBPL8, TBC1D32, CDC7, AKNA, KCTD5, COPS8, PRKCE, PLPP6, TRAF5, TANK, QSOX1, REST, INSM1, BOD1L1, TG, CUX1, TMED1, GPRC6A, ZBTB18, STK38L, PLCL1, CEBPD, ERCC3, CAMP, SH3BP5L, SFXN4, PCMT1, NR3C1, CHGB, CRACR2A, NAMPT, PAK5, ELOVL5, FABP5, CYB5R4, RXRA, KIF27, SCGB1C1, CA6, PDE8A, ZFHX3, SLC41A1, VEGFC, TCTN1, TPTE2, HYAL4, TNFRSF10D, IARS2, ARPIN-AP3S2, TNR, SLC35B3, OR52K2, PTPN13, RUNX1, EIF3D, ATF6, CEACAM21, PALLD, TTC5, VASH2, BEND3, UBE2E1, RTN4, STRIP1, GUCY2D, RFT1, ACTL9, FCGR2C, GABRG2, CDKN1B, RSBN1, TET3, BRCA2, TMEM126B, KCNK1, TEDDM1, ADPRH, SH3PXD2B, TRPS1, LGALS2, HIVEP3, ICAM1, TCERG1L, YARS2, PPIAL4G, FRK, SNX19, NARS2, CCDC169, NKX2-4, NKX2-3, CCNI, CYP7B1, SRGAP2, PTPRN2, ELP1, KLHL29, TMTC4, BCL3, H3-5, RNASE2, POLRMT, TNFRSF6B, TRAM1L1, TBC1D25, ZPLD1, TLK1, DENND2D, PRKAG1, A2M, ZSWIM6, INHBA, RPS15A, BNIP2, PKM, LACTB, CCL20, SYT6, CTDP1, AGA, RNF17, ABLIM1, OR10P1, SH3GL2, MMP15, HS3ST3A1, TAC1, IL6, CEP57L1, CRK, NPY, NUCB2, THUMPD3, HMOX2, CCL3, CCDC167, CHD7, KISS1, POMT1, RPS10-NUDT3, PSMD12, VAV3, PRR5L, SPIN1, PLBD1, DIPK2A, FIGNL2, PTPRM, PDE1C, TMEM230, AP1G1, TIPE2, GPR84, TWSG1, KCNS3, IL1RAP, PGM3, GSTO2, ESRP2, CPSF4L, ATG5, PARD3, CCL1, PHOSPHO1, FAM156B, CD2BP2, NTN5, PDE12, CGNL1, KHDC1, DYNC2I1, WDR41, MYOF, ZDHHC3, AIPL1, CAMK2D, RGCC, SRGAP2B, TSPAN32, GFI1, CLDN23, RAB11FIP1, IRF2, PDIA6, LTC4S, GPR183, STAT1, SMG5, STAC2, MB, ZNF512B, MTX1, HSPG2, GPR137B, TANC1, DEFB113, GPR137C, MEDAG, WSCD1, STXBP1, ZNRF3, TMEM169, NDFIP1, RHOBTB2, ATP2C2, STRAP, EMP2, CCT8, ENPP2, PRF1, GUCA2A, BCOR, PRSS56, BCAT1, SRPK2, PITRM1, GSK3B, PTPN14, MATN2, H4C11, C5orf52, KRT222, SP7, INPP5A, MLNR, RDH5, TXNDC2, IGF1, ZDHHC4, TPCN2, MESD, NAPG, MAP1LC3A, UNCX, ZNG1F, SORBS2, SV2C, ARHGEF28, CYLC1, GGTA1, TCTN3, GLB1L3, SEC31A, ZNF692, FHIP1A, GRHL3, PPIAL4D, RALGAPA2, HINT1, PPP3R2, KIF14, HBS1L, SWT1, TLE3, PBX1, SOCS3, RREB1, PLAT, NDST3, RAI1, LGI3, SEC11A, DMRT3, TNFRSF11A, IGSF21, TMEM163, IL7R, RGS9, GJA10, LAMP5, HRH1, DUSP12, SUCLG1, SRSF3, SPAG9, KRT80, SERTAD3, GNA15, AHRR, STX7, UMPS, CA5A, NINJ1, AGRN, TPSAB1, ASGR2, RFX2, MAST4, PXN, PAK3, B3GNT2, MTHFSD, TMOD2, PECAM1, NOS1, INPP5D, SALL3, ABCA2, DES, PPP1R18, KIF25, ADGRB3, BCKDHA, ZNF823, HTR2A, COL8A2, TEAD3, FMNL2, ITCH, DDX4, ABCD3, MC4R, TENM4, RPL35A, ULK2, CST3, SPAG6, MAPK9, SLC6A18, TXNRD3, SLFN13, SP100, EPS8L3, TTLL6, ZNF837, MSRA, ZMYM6, SENP6, NUDT4B, IER2, ZBP1, DYNLT3, UPP1, SGMS1, TMEM74, ODAD1, LRRC15, GBE1, CCDC122, RFC5, MTMR10, MYO5A, ABHD12B, LY6H, HIGD2A, SNRNP27, PCDH7, RANBP9, MPI, ZNF593, LASP1NB, ZBTB48, MMUT, GNAI2, NBPF9, PLIN1, PTGES, SLIT2, ADIPOR2, NOTCH1, RNF157, RGSL1, CTSL, SYNM, XYLT1, VAV1, TAPT1, KLRG2, SCGB1A1, TEC, SLC39A14, SLC22A3, SIGLEC8, GABRR2, PARP8, ADO, MAEA, CCL26, HABP2, ERLN, AK5, CYBB, UNC5A, MRPL54, ADGRL3, TMEM67, SHANK2, SYTL3, HLA-E, TRIP13, VAPA, ANXA6, TRAF6, LIMS1, RGS2, DDIT4L, TK2, TSC22D1, TMEM117, IL1B, CYCS, ATXN7, FKBP5, RILPL1, GNA12, PDE4A, DYNLT4, SPTY2D1, NAF1, PDLIM1, ARNT, BORCS7, HOPX, PPFIA4, NR1I2, SPATA31E1, FOXF1, LIPI, TNFSF13B, PKD2L2, MAT2B, SNX3, RFC2, PHACTR1, SACK1F, DMBX1, CYP51A1, CCL17, SLC45A1, OTOA, MAFB, MOGS, MCTP2, TNC, B3GALNT1, NDUFAF6, PDHA1, NEDD4L, HEY2, SYNPO2, SRSF6, SLCO6A1, QDPR, GTF2F2, SIK3, ATXN1, LRCH1, FUT9, COX10, CTSB, FGFR2, APLP2, SEMA3D, TRDN, ZFHX4, BCLAF1, TEX22, TMEM200B, CAMSAP2, FOXP1, MORN3, CYP2E1, FERMT1, ENPEP, SCIN, RCAN3, WDFY4, CNST, GRIK4, STAM, GLRX2, GTSF1L, STK17B, STIMATE, ADGRG5, RPL21, ZFYVE27, UBALD2, NOG, WNT8A, ACTL7B, UQCR10, CDCA5, TCOF1, RBM42, CCT5, COL4A1, SLC37A2, SESN3, PLP2, LRRC8C, AVEN, SPOP, HES1, MGAT4B, CPSF6, MAST2, ZNF354A, SNX27, PCF11, GOLGA8M, MPG, OLIG3, JAG1, NBN, GYPC, FGF9, DAPP1, TSPAN14, RNF149, HSBP1, TFAP4, NSFL1C, PPP2R2A, SCO1, LILRA5, ARRDC3, GML, COL5A1, SLFN12L, SDC2, NUDT21, ASIP, SC5D, GSE1, PIM1, PTGER4, OR4M2, ZNF77, INTS6, E2F4, ID2, CLK4, CEP85, CCL3L1, GCM1, MON1B, IAH1, SMIM26, GTF2H5, CMIP, KLRK1, VOPP1, CDKAL1, TGM6, TRPM4, PGLYRP3, NAT9, ACER3, AIDA, FAM81A, CAMKV, YTHDC2, POLE4, FRAT1, SYTL5, DDX24, PFKP, ABHD4, PARP12, ZFP64, TGM2, CLOCK, QSOX2, RASSF10, HEY1, INPP4A, ITGAL, ITGB3, RERE, SCARA5, SPON2, PRMT2IP, ATP8B4, ZNF24, CLIC6, SUB1, ZNF697, YRDC, DLG1, ESCO2, SPDYE8, TMEM92, ZBED4, KDELR2, TCP11L2, POLR3GL, HPGD, DCAF15, IGFL1, UBXN10, FERMT3, ZBTB16, LYST, SHISAL2A, XKR9, AMN, SLC38A12, EIF3M, PTF1A, UBXN2B, ZGLP1, XKR8, FAM76B, SNTB2, RPS19BP1, ADAP1, AP1S2, LRATD1, NTRK1, IDE, ATG4C, RAB4B, ADPGK, CHCHD4, TBC1D7, THTPA, LDHAL6B, SCAND3, NTPCR, LOXL4, SCAF8, ZMYM4, RNF169, ANKRD45, TNFSF4, TEP1, MADD, PPP4R3A, TPM1, TMEM44, CLDN12, RPA2, ORC4, OCSTAMP, HTT, ECHDC1, PDE7A, C7orf25, SEC14L1, RGN, CLASP2, THBS2, MFAP3L, WDR88, MYCBP2, AKT3, PEX14, PLAU, NOTCH2, KBTBD2, LRRC8B, GHRL, ADGRL2, WNT5A, AURKAIP1, LRRN1, TNXB, SLC35E3, MTRES1, NTSR1, USH1G, LRATD2, TLX1, HEMK2, EIF3C, APBB2, KSR1, TMEM242, TMEM132B, ME1, SLC1A3, RILPL2, ZSWIM2, THBS1, ZNF557, PLN, NDUFB3, COX11, SARDH, MAPKAPK2, ENPP4, CDK14, LILRB3, BHLHE40, PTPRE, VAT1, TNFSF18, RRP1B, CWH43, NFATC3, RCN2, GRID2IP, PRKCA, GAPVD1, CSF1R, ATP2B4, FMNL3, GADD45B, XAF1, ZNF19, CDK1, CRTAM, PPP1R3G, OR1L6, NUDT1, CHST2, KPNA1, VPS51, NLRP2, MYO9B, PRLH, ZNF669, ARL6IP6, TENT4B, OSBPL5, RESP18, DRC8, TTLL12, IRF8, MRPL33, SLC25A28, CLIC4, SLC38A9, TOR1A, HAAO, CDS1, WIPI1, RASD2, LRRC71, THBD, THRAP3, RNF44, BHLHA15, TECPR1, SLC14A1, MTMR14, SHISA4, RPL31, OLFML2B, LSM10, PTCHD4, MAP2K1, USP43, GPR141, CLIC3, NDRG1, WDR55, GABBR2, RELT, TMEM116, CHST12, ZP4, DAOA, HS3ST3B1, SMIM14, ANKRD23, MBLAC2, STX11, SIK1, CAMKMT, ATL2, NRG4, GNPDA1, HRH2, ITGAE, FAM9B, LTK, H6PD, PHC2, SWAP70, RPIA, CTTN, TNFSF15, TBL1X, FGD4, RNPEPL1, TANC2, ZNF318, GPR12, DAB2IP, WDFY1, PPCDC, KDM2A, HCRT, NUDT12, SLC2A12, ZNF485, TTC39C, PDE4D, WFDC10A, SLC66A1, ANAPC11, CADM1, CNIH3, RMDN2, COQ7, PDGFB, ANKRD20A1, FAM151B, LAT2, IL1RAPL1, VDAC3, DENND3, CAT, ANGPTL1, C10orf143, NR2F2, UBXN8, STYK1, DDO, SPTB, ST6GALNAC3, MRPL15, TPPP, FOXD4L1, QTMAN, P2RY8, CNR2, SEC23B, SALL1, SHROOM2, XPO4, KIAA0232, ZNG1B, GZMB, MYH9, PI16, ONECUT1, FAM135B, NECTIN1, ZBED11, ZBTB12, ENO2, ETS2, FSCN1, SIRT1, PRAG1, NPIPA8, PLEKHG4, DMRTA1, INPP4B, PSMB1, RNASE1, FAM78A, GMNN, CDK20, STRADB, RPS6KC1, GNAQ, SLC35F5, DBN1, MYH15, NPIPA7, PRDM14, SMC2, YIPF5, PIGY, GLRX, RCSD1, TXLNB, RNASE3, SIGLEC7, TVP23A, DCC, AP4S1, SLC38A11, HS3ST4, MTCH1, CHIC2, ABCB10, ATP13A2, YEATS2, XPO6, SYT15, KPNA6, WNT10B, UBE2O, SCAMP2, ESF1, NOAZFP, PNPLA1, COL21A1, PIP5K1C, UBE3B, CELF2, UCHL5, TTLL1, ZFAT, MYL12A, ANKDD1A, VLDLR, FBXL22, FBXO38, SREBF1, BTD, PDE2A, JKAMP, MPO, TIMP4, TRMT112, TSNARE1, STX1A, DYNC1H1, BHLHA9, RHBDD3, DNM1L, ZWINT, ERVFRD-1, RFX8, LCE5A, MAGEF1, UNC5D, IFNA2, GSDMD, FTH1, HPD, NHLRC3, CUEDC1, SPATA6, CACNA1D, SIPA1L3, DGKG, CXCL3, EPRS1, ZFYVE16, KLHL14, FZD1, DNER, NUP43, INSIG1, IGSF6, ZNF573, CRIP3, TNFRSF17, HEXB, RPS14, GRAMD2B, IPCEF1, OAZ1, UBAP1, LCE3A, SLC3A2, UBASH3B, GJB2, PLPPR3, TPD52L2, GPX7, ECHDC3, GPR88, PDLIM5, UPB1, CCNG2, ASPHD2, SLC39A10, UNC45A, DSP, SECISBP2, WT1, ZNF395, SFMBT2, CHP2, CXCR3, GPRIN1, IL10, B3GNT5, PLCB1, JMJD6, GTF3C5, LYPD6B, TPST1, DENND1A, FADS1, TMEM114, JRKL, SLC12A3, PSD3, SPATA4, PHLDA1, FCGR2B, RPP14, SRP72, ZNF804A, TRIM22, DAPK1, HS6ST1, IGF2BP3, COX6C, GTF2IRD2B, LRRC25, HS3ST2, CDC25A, RNPC3, SLC30A10, PTGES3, YY1AP1, AGPAT4, TOX, SLC9A4, ZNF625, SLC9A8, MMP9, ZFYVE28, FAM3C, KIF21B, MS4A14, NEGR1, USP36, CACNG6, ZC3HAV1, ZNF541, SCML4, MNMIP1, BAP1, PPIF, PTPA, ZFP36L2, GTF2H1, MACROD1, FOSL2, FRMD3, UQCC1, RAPH1, MAP1LC3B, ZNF706, SREBF2, NUP210, SPHK1, CCL23, NRBF2, GREB1, SFT2D3, AVPI1, AHR, PTPN22, EVI2B, SLC29A3, HECTD1, NRP2, SLCO4C1, NEDD9, KCNK16, CDK6, PGM2, STARD10, PRKD2, ZNF391, TBR1, CLIC5, ZNF619, TMC3, SFT2D1, XPNPEP1, APOBEC3A, PDGFD, ODF4, RIMBP3B, AKAP17A, ZNF584, ZNRF1, DNAJC3, SLC35F6, IL6R, SPATA32, JCAD, RPS9, OR8D2, GNAS, FCRL6, CSGALNACT2, THRSP, HDHD3, CHRNA10, LRRC52, POMP, NXNL2, JOSD1, MPHOSPH6, IFNG
Column: mmc3.xlsx-Gene_lists-Unnamed_57

Genes (90): SEPHS1, PDE7B, MPO, CDC6, SH2D4A, PRKCQ, LRRCC1, RFC5, MANF, KCNK5, HSPA9, NUDT1, EXO1, ABCA2, SLC35F1, B3GALNT1, NOC4L, POLE3, KAZN, PODXL2, MCM10, CEP78, UTP20, SLC35D4, PINX1, PSAT1, FAM135B, TOE1, XRCC2, NDUFAB1, NUFIP1, SETMAR, TSR1, CCDC167, GCSH, TUBA1B, NXT1, CD320, MS4A3, HSPA8, PGAM1, TRIP13, SORCS2, SRSF1, IFT56, CCNE2, EPB41L4B, ZNRF3, TFAM, HIP1R, UNG, RPP25, ST14, NUDT21, SLC16A1, TUBG1, BEND3, HMGB1, TRAF4, NETO2, PRPS2, RRP9, PCNA, CCT5, NUP155, SLC39A14, GINS3, FERMT1, MSH6, MAK16, CDK5R1, PPP1R16B, MRPL20, EIF5A, LRRC20, CENPW, OXCT1, RFC2, PPP1R27, SRM, MYO10, CDC25A, DHRS11, DTYMK, FABP5, TCOF1, LMNB1, PNPLA1, PNO1, FIGNL1
Column: mmc3.xlsx-Gene_lists-Unnamed_61

Genes (121): NAGK, TMOD2, GOLGA8H, DUSP10, SMAD3, LRMDA, ITPR2, LACTB, TBC1D2, CLHC1, RNF19B, CD86, SMIM14, SLC43A2, RAB11FIP1, KIF13A, GPR183, PREX1, FGL2, PPM1M, SLC4A8, PHLDA1, PTPRC, NBPF14, C18orf32, NBPF10, FCGRT, MTSS1, RIN2, FERMT3, ADAMDEC1, GADD45B, GAS7, CDK19, BCL3, TNFSF14, CYTH4, SNX29, ATXN1, CTSB, DENND4C, SMAD7, WASHC2C, RIN3, PAQR8, KCNE3, CCNG2, PRDM1, AHNAK, MAP1LC3A, PTGER4, VPS8, ARHGEF3, AGPAT4, PLD1, DUSP22, ARHGAP26, SWT1, ZFYVE16, PLEKHO1, CD44, ANO8, FCGR2B, LGALS2, RALGAPA2, DAPK1, SH3TC1, MANBA, STXBP1, CHI3L1, LDLRAD4, RNF130, NLRP1, IL10RA, C9orf72, IRF7, AGRN, SULF2, FTH1, IGSF6, ATP6V0A1, FCGR2C, TMEM63A, RASA4B, ST8SIA6, YPEL3, GTF2IRD2B, MYO1G, VAMP1, ZFYVE28, BNIP3L, MS4A14, CFP, ABHD4, TXK, COL24A1, BIRC3, TCP11L2, STX7, CIITA, ITGA6, PTPN14, GABARAPL1, CARF, NCOA3, TRPM4, RNPC3, TLR5, BCAS3, PPARG, ADAM28, CD36, DPYSL3, SERPINI2, CSF1R, SRD5A1, RSPH3, EPAS1, YPEL2, CDK18, ADAMTS10
Column: mmc3.xlsx-Gene_lists-Unnamed_63

Genes (503): MPIG6B, FGF14, MOCS1, CDH13, COL5A2, SHANK2, ESM1, DDR2, BRINP2, SNX7, POSTN, AMOTL2, GREM1, YAP1, BCL6, KCNMA1, RHEX, FN1, HAPLN1, CCN1, MCF2L, FNDC1, COL3A1, ARHGAP29, NTRK3, EPS8, NEGR1, FAT4, TIAM1, PIK3IP1, KITLG, TINAGL1, ROBO1, NOXO1, ABHD17C, SRPX2, CDKN1C, LUM, TGFB2, PPP1R3C, TPST1, BEND4, FJX1, FHL2, STARD13, SLC6A13, RAI14, NOG, LIMCH1, BMP4, FZD5, SHROOM2, CTSL, NALCN, BCAR3, ARMCX2, ADAMDEC1, CNN3, CRYAB, ENDOD1, PDE1C, SIGLEC15, PEAR1, COL12A1, CDH4, ELN, CXCL2, SIX4, LTBP1, GREM2, PRSS23, SLC1A1, MYPN, RGS4, ABCA8, TMCC3, EDIL3, DST, PADI2, FSTL1, SPTBN5, GPR32, KRT7, SPOCD1, SPOCK1, PLCB4, LAMA4, ABCA6, CHRM3, DCLK1, CDK15, PTPN21, FMN2, MME, KCNG1, ADAM28, NTN3, DSEL, CLEC3B, NID2, CDH11, HTRA1, CARD10, DGKI, SCARF2, LIFR, EVA1A, CDC42EP1, FMNL2, BHLHE41, ZFP69B, CACNA2D1, GNG11, ZFHX4, ZNF704, MPDZ, ATP8B1, ASAP3, WNT2B, GCNA, SLIT2, KRTAP1-5, WNK4, TMEM47, RND3, C17orf100, MARCHF4, CNKSR3, NAV2, EFS, PARD3B, DKK1, SLC13A5, PTK2, LOX, CPA6, ERVFRD-1, ITGA8, LRRC51, PRUNE2, ITGA6, IGFBP6, NPTX2, TENT5B, CUEDC1, MRGPRF, ANGPT1, KCNK2, RAMP1, TAGLN, KIRREL3, ACVR2A, ITPR3, BMERB1, TMEM98, EFNA1, CALHM5, CSPG4, SOX13, SYNM, ITGBL1, HHIP, SRPX, COL6A2, ENPP1, U2AF1, TRIP6, GFRA1, HMGA2, CD27, SERPINF2, AKR1C1, GK, AGAP1, C5AR2, DCN, NUAK1, ITGB4, GJA1, TEAD1, WTIP, PYGO1, ZFP36L1, TUSC3, OLFML2B, JUN, IPCEF1, CAMK2D, VGLL3, IER5L, INHBA, LAMA1, AXL, SCUBE3, SFRP1, SLC1A3, ZNF532, ZNF462, LRP6, SYTL2, SCN8A, HCAR2, CXCL8, SERPINE1, GPX8, RFPL2, TPM1, GZMM, CCBE1, TFPI, HSF4, WNT5B, AFAP1, BDNF, MORC4, SLC35E4, SPARC, ARSJ, ARID5B, CPNE7, IQCN, TJP1, CDC42EP5, JCAD, COL4A2, DOCK1, FBN1, SORT1, ALPK2, NR2F1, GPNMB, CRIM1, MET, ST6GALNAC2, ENC1, NUPR1, KIAA1549L, NTN4, SAXO4, NT5E, CNTNAP3B, CARD14, SHISA2, S100A16, LYPD6B, ATP6V0D2, BACC1, CAV1, GBP2, RHBDL2, LRIG3, ERG, S1PR1, TBX2, LOXL2, PRKD1, PRSS3, CAV2, ANKRD1, C1S, EPHA2, TRIM17, RGS9, TNXB, AOC2, PDE3A, SH2D4A, SLIT3, BTBD8, PLXNA4, ITGA11, VASN, MYO6, CCDC200, EML1, PHLDB2, TSSK4, TRPS1, FBXL16, KCNJ2, DMD, TTC39A, CCDC80, TPSG1, FZD7, FBLIM1, SRSF8, SMO, SAMD4A, FBLN1, LPIN3, CCN2, FCAR, PLEKHA1, NXN, DOCK4, BDKRB2, SLC14A1, PLCG1, ITGB8, SGMS2, SELENBP1, COL13A1, GNG12, CYGB, GPC4, ACAN, CDH2, ANTXR1, SDC1, TBC1D9, IKZF2, GSTO2, BGN, VEGFC, BAIAP3, MBNL2, FERMT2, CTTN, FCN1, LBX2, CRIP2, PTPRK, CCND1, SEPTIN5, MARCHF1, STC2, STAG3, COL8A1, ARPP21, SLC8A1, EFEMP1, PAWR, ADAMTSL1, ABLIM3, AMZ1, CEMIP, COXFA4L2, BAMBI, CD84, PARVA, MAP1B, BMPER, ADAMTS6, ACVR1C, PLAT, ITGA10, MAFB, FLNC, C5AR1, SYDE1, KRT14, RAB3B, NPR3, GJC1, P3H2, SYNE2, ANXA8, MFAP3L, CLIP3, M1AP, COBLL1, AHNAK2, UCHL1, FNDC4, CD109, FOXD1, RAPH1, SLC35G2, APCDD1, MYO10, CLDN11, SEC14L2, SCRG1, FZD4, TMTC1, KRT34, TIMP3, ADGRE1, PDE4B, GPRC5A, FOXC2, NFASC, GALNT5, GPR176, PCDH18, KIAA1671, RASGEF1B, COL16A1, DEPTOR, TMEM204, GLI3, KYNU, CALD1, STEAP1B, BTNL9, SEMA5A, HOXB2, MFAP5, AREG, CD44, C1QC, COL6A3, SKOR1, COL4A1, RGMB, CPT1B, NRG1, PPP1R13L, PFN2, AOX1, COL14A1, MAGI1, KDM7A, MCC, APBB1, FAM171A1, MXRA8, MAML2, LTBP2, PLXNC1, NTM, COL7A1, HHIPL1, FCGBP, THSD4, NCKAP1, EBI3, ROR1, AJUBA, PITX1, TPM2, MARCKS, FAT1, LCNL1, LIMA1, CLIP4, ITGB5, VWF, DLL1, LAMB1, TBX15, SCARA3, PDPN, OSBP2, PLPP3, PDLIM4, NFIB, SPRN, DAAM2, LGMN, GDF6, ADGRG6, MYH10, PIMREG, FAP, KRT19, LRP1, DIP2C, ABI3BP, WFS1, CAMK2N1, HMOX1, ITGA3, SCRN1, PERP, ALPL, RHD, PROM2, COL1A1, COLEC12, RGS2, CHST3, LMO7, HCAR3, IQANK1, ZNF423, C20orf144, FAM180A, BCAR1, DDAH1, NOXRED1, SEMA6A, SERPINE2, CDKN2B, GNAI1, WLS, FAM167A, SGK1, EGFR, CPAMD8, SORBS2, FGF5, NR2F2, S100A8, CD48, SLC37A3, VWA5A, COL1A2, TMEM37, GADD45G, ARHGEF28, CREB5
Column: mmc3.xlsx-Gene_lists-Unnamed_66

Genes (166): RELL2, TIFAB, APOL3, CMPK2, EPSTI1, SLC15A3, OAS1, MS4A6A, GIMAP6, IFIT1, PLEKHA7, ACVRL1, ADAMTS14, KIF1A, TMEM229B, DEMA1, ARK2C, TBX3, RHBDL3, DLX4, MT1G, BTN2A2, BANK1, SLC37A2, CD300LG, GGT5, CDH22, RASL12, A4GALT, C1QA, FAM124A, HLA-DQA1, SIGLEC1, ISG15, ABCG1, IFI6, PRKCH, SCN9A, L1CAM, OAS2, MANEAL, CAMP, FGFR4, ASB2, CD40, UBE2QL1, IFI44L, TDRKH, GOLGA8O, CFAP298, PASK, SACK1A, NRXN3, HLA-DPA1, FIBCD1, ENHO, GIMAP8, GSG1, PLD4, SIGLEC12, HLA-DMA, IRF4, HLA-DRA, AOC1, SMPD3, CHD9NB, KRT79, SCIMP, STON1, TPD52, MYBPH, IL12RB1, CCR6, GGT1, SIT1, ADGRG5, VDR, CACNA2D3, CCDC170, NETO1, OPN3, OSM, SCN4B, IL7R, ACP5, HIC1, SLC17A2, ZNF485, GJA3, IFIT2, CLEC4G, NNMT, KBTBD8, BAALC, LFNG, ICOSLG, PACSIN1, GSG1L, RDH10, DNAAF3, FCER2, FBXW10B, FDXACB1, CHRFAM7A, NSMF, SSTR2, GOLGA8M, AFF3, CFH, MRC1, OASL, PAK3, RFTN1, MDGA1, NGFR, ABI3, TREML2, PALD1, SOCS2, ARID3B, BMAL2, CARD11, IFIT3, STON2, RSAD2, CD70, TRIM16, TMEM273, FLVCR2, PRKAR2B, SIGLEC7, SAMHD1, MX1, HTR7, DDX60, LILRB4, GOLGA8Q, KCNK13, LILRA5, ZDHHC15, TACC2, LZTS1, SYT6, APOO, CALHM6, ADRB3, H3C14, APOL4, GOLGA8R, ROPN1L, GCH1, KCNK5, HSPA6, KLC3, CD1D, OAS3, LRRC75B, UTS2R, CYP2S1, CISH, USP18, ZCCHC18, PLEKHG5, TREM2, METAP1D, PMP22
Column: mmc3.xlsx-Gene_lists-Unnamed_68

Genes (113): GLP1R, ADGRG5, CD69, ADGRE3, CD300LG, GLI2, GPR68, HSPA6, LZTS1, IRF4, SCIMP, BAALC, SOCS2, CD24, STEAP4, KRT81, CHDH, ARK2C, RSAD2, LONRF2, RDH10, CCL23, GPR161, PIEZO2, FDXACB1, ZDHHC15, BANK1, RFTN1, TRIM16, RGS16, MRC1, OASL, CTXN1, IL2RA, SLAMF1, MYBPH, CCDC170, CARD11, FGFR4, IFIT1, CLC, OAS2, OPN3, CCR6, ABCG1, ADAMTS14, SIGLEC12, CD52, KCNK5, TPD52, KRT86, LRRC17, HSPE1, OSM, HK3, GINS2, CXCR1, LIF, BTN2A2, CFAP74, C1QA, TDRKH, DNAJC12, FAM124A, GOLGA8Q, BMAL2, AURKC, CD8B, HES4, PLEKHA7, GGT5, CD8B2, METAP1D, GSG1L, MDGA1, GIMAP8, SACK1A, CCL2, TBX3, HLA-DQA1, KRT79, SMKR1, NET1, FLVCR2, APOL4, DPP4, CISH, TACC2, PDCD2L, FBXW10B, RAD54B, TNFRSF8, MX1, PODXL2, UBE2QL1, CREB3L3, TMEM273, LFNG, NCAM2, SMPD3, EFNB3, SLC7A8, FCER2, PMP22, GSG1, APOL3, LTB, PRKCH, KIF1A, ADRB3, CFH, SCN4B, MT1G
Column: mmc3.xlsx-Gene_lists-Unnamed_70

Genes (85): ANG, MAFB, ERVFRD-1, LSR, HAPLN1, VWA5A, AMOTL2, ZNF491, SHROOM2, KRT19, PADI2, RGS4, GPRC5A, KRT14, F2RL2, NTN3, SYTL2, AFAP1, FPR1, BTNL9, MARCHF4, LIMCH1, SGK1, CAV1, PLXNA4, HCAR2, FAM167A, RBP5, CREB5, MAP1B, ADAM28, TLR7, TLR6, ZNF630, BCL6, TMCC3, EBI3, RGS9, HMGA2, HAS1, GBP2, KYNU, MOCS1, RAPH1, ADGRE1, FAM180A, PDE4B, RGS2, PLXNC1, CDKN2B, FCAR, CDH6, SHISA2, BRINP2, SDS, C15orf62, ITGB4, FOSB, AHNAK2, ANKRD1, AMT, SOX13, DKK1, FCGBP, CADM1, VEGFC, DHPS, RASGEF1B, IGSF22, SCUBE3, BHLHE41, RGMA, FZD5, EDNRB, FLRT3, DOCK4, ARHGAP29, CD163, TRPC4, MARCHF1, TNFRSF10C, OLFML2B, GADD45G, KRT34, LAMA1
Column: mmc3.xlsx-Gene_lists-Unnamed_72

Genes (61): AMOTL2, VWA5A, ARHGAP29, FAM167A, SCUBE3, GADD45G, RGS4, SOX13, SHISA2, VEGFC, HCAR2, RGS2, KRT19, BCL6, CREB5, KRT14, ANKRD1, SHROOM2, HMGA2, OLFML2B, ITGB4, CDKN2B, NTN3, LAMA1, FZD5, KYNU, FCAR, AHNAK2, GPRC5A, RGS9, SYTL2, FAM180A, BHLHE41, ADAM28, ERVFRD-1, RAPH1, EBI3, PADI2, RASGEF1B, KRT34, HAPLN1, DOCK4, FCGBP, DKK1, BRINP2, PDE4B, MAFB, MARCHF1, ADGRE1, PLXNA4, MAP1B, AFAP1, GBP2, CAV1, LIMCH1, SGK1, BTNL9, TMCC3, MARCHF4, PLXNC1, MOCS1
Column: mmc3.xlsx-Gene_lists-Unnamed_74

Genes (68): SCIMP, ABCG1, FBXW10B, BMAL2, FLVCR2, SOCS2, TRIM16, MYBPH, HSPA6, MDGA1, APOL3, CARD11, MX1, BTN2A2, PRKCH, CD300LG, KRT79, TMEM273, TDRKH, RSAD2, LZTS1, TBX3, BAALC, ARK2C, APOL4, ADGRG5, FCER2, SIGLEC12, OSM, IRF4, METAP1D, GOLGA8Q, FDXACB1, MRC1, ADAMTS14, C1QA, GSG1L, SCN4B, PMP22, BANK1, PLEKHA7, FGFR4, CISH, SMPD3, GGT5, OAS2, HLA-DQA1, RFTN1, MT1G, LFNG, IFIT1, RDH10, CFH, OPN3, TACC2, OASL, CCR6, KIF1A, SACK1A, KCNK5, ZDHHC15, GIMAP8, CCDC170, FAM124A, TPD52, ADRB3, GSG1, UBE2QL1
Column: mmc3.xlsx-Gene_lists-Unnamed_76

Genes (186): PCSK6, NFKBIA, TMCC3, TNFSF15, INHBA, KLF11, PIK3IP1, RASGEF1B, LBX2, OSBP2, ICAM1, BACC1, ATP6V0D2, FDPS, BIRC3, CSF1, ST6GALNAC2, LCNL1, MYCL, GPR84, KRT19, TRIM47, MAFF, RRAD, MSMO1, MMP9, SPIB, SLAMF7, DACT1, RND3, DHCR7, HYDIN, MS4A7, TM4SF19, GPNMB, SERPINF2, PLXNA1, AREG, RGL1, HSD17B7, GSDME, HSD17B14, NFKB2, FBXL16, DTX1, CDK5RAP3, CXCL2, NFE2L3, STRA6, TRAF1, SQLE, TMEM97, CHST2, PRSS3, AMIGO2, XIRP1, SOWAHC, NFKBIZ, PLA2G7, EBI3, VWF, SLAMF8, SCART1, JAKMIP2, RHOB, TNFAIP6, IL1RN, PTGIR, CD70, EEF1A2, P2RX7, CD27, MPP3, ADAMDEC1, CD9, MVK, NAMPT, SLC26A11, NBPF14, CCL3L3, FCAR, ARC, CCL20, CCL2, ATF3, GP1BA, DDR1, SRPX, MVD, L1CAM, N4BP3, PRXL2A, SGPP2, EGR2, NEK11, AMZ1, CD14, MMP1, CCL3, FOXH1, HCAR2, TPSG1, TNFSF9, C5AR1, HMGCS1, PLXNC1, SAXO4, C3, LSS, OPTN, CXCL8, IL1B, DLL1, BBC3, MS4A14, TUBA1A, SYTL2, IL32, PDPN, CECR2, IDI1, SCD, CARD14, IL6, GDF15, LPIN1, PLA2G4C, ALDOC, DUSP8, IRAK2, LY6G5B, LZTS3, HMGCR, FMNL2, ARHGAP31, STARD4, TNFRSF9, FLT1, STRIP2, SPINK1, CD83, HABP4, ZFP69B, NUPR1, MB21D2, PDE6H, CNTNAP1, FADS2, C1orf167, NR4A3, CCL4L2, IER3, COXFA4L3, HCAR3, NEU4, CPT1B, CCL5, LIF, MCF2L, ASAP3, SGK1, C22orf23, CYP51A1, INSIG1, CD40, CCL4, GPR68, IL4I1, KRT34, ACAT2, RGS16, CLCN6, FADS1, KYNU, FABP3, MAFB, HSPA6, ZNF704, MICA, RELB, TNFAIP3, STARD10, CD69, CLEC7A, EBP, PDGFA
Column: mmc3.xlsx-Gene_lists-Unnamed_78

Paper: PMC11024925 (part 6 of 7)
